Source: Rummagene, which extracts columns of genes from supplementary tables. Genes are given as human symbols even where the study used another organism, and not in the table's order.

Genes (8): RPS4X RPS4Y1 GSTM1 DDX3Y HBB EIF1AY HLA-B UTY
Column: pnas.2023216118.sd03.xlsx-Dataset_S3-Unnamed_295

Genes (157): YBX3 TYMP MYL6 RPL8 JUNB LYST FOSB VAMP5 RTN4 CFP NFKBIA MNDA TNFAIP3 DDT CD68 MT-ND4 ATP6AP2 DDIT4 ACTR2 KLF2 RPL19 WASHC1 IER3 S100A12 S100A8 KRT10 HNRNPU CCL3L1 CD74 SMDT1 IRF7 IL1B GADD45B APOBEC3A IFI44L SNX3 YBX1 GAPDH RPL39 ZFP36 IFITM2 HLA-C RPS2 RPL38 RPL6 CLIC1 MT-ATP6 LAP3 CALM2 EIF3E TXNIP MT-ND5 FOS ARRB2 NAP1L1 MT-ND3 ID2 FLNA PLAAT4 PLAUR KCTD12 THEMIS2 BTG1 KHDRBS1 HLA-DQA2 CD36 HLA-DPA1 CST3 PSMB9 LY6E MT-CO3 DUSP6 PSME2 N4BP2L2 MT-ND4L GRINA RBM3 CTSD ATP5PD RAB24 FOLR3 PSME1 AP1S2 SERPINA1 CCL4L2 TSPO UBE2L6 HMGB1 ELF1 RPS3 PTPRC ARF6 ACTR3 TNF PLAAT3 CYBB CD302 MT-ATP8 NBPF14 SDCBP MT-CYB TAGLN2 MX1 RPS29 RPS27 IFITM3 XRN2 ARPC5 GCA CDKN1A CCL4 PYCARD HLA-F HIGD2A MT-ND2 RETN TIMP1 EVI2B PPDPF ISG15 MT-ND6 CXCL8 COX4I1 PER1 CDC42 HLA-DPB1 WAS CEBPD RPL7A GLIPR1 MT-CO2 KLF6 LGALS9 ATP5MJ SGK1 TCIRG1 MT-CO1 CANX RPS9 PSMB10 SRSF9 KLF4 RPLP0 IER2 HLA-DRB5 FTH1 FXYD5 G0S2 DUSP2 UBXN1 SFPQ PNRC1 CCL3 CTSS IFI6 TMEM219 IFITM1
Column: pnas.2023216118.sd03.xlsx-Dataset_S3-Unnamed_300

Genes (59): GIMAP7 TNFAIP3 CSNK2B CD52 CCL4 IFI6 IL1B JUND CEBPD TMEM176B SLC2A3 SOCS3 CCL3 HLA-DRB5 TMBIM4 NDUFA13 MT-ND3 MNDA NFKBIA NAMPT ARPC1B RGS2 MT-ND6 RETN RPS17 TAGAP RPS10 IER3 CRIP1 RPS4Y1 IGSF6 RPL39 CTSD SOD2 DUSP1 NFKBIZ CCL4L2 TXNIP KLF2 CCL3L1 BRI3 EEF1G S100A12 RPS26 EMP3 EGR1 PTP4A2 MT-ATP8 NBPF26 RNASEK CXCL8 RPL17 TRAPPC5 IER2 PRKCB HBB BCL2A1 RPL26 PCBP2
Column: pnas.2023216118.sd03.xlsx-Dataset_S3-Unnamed_305

Genes (112): EVI2B HEBP2 KLF2 CYP1B1 MT-ND4 CCL3L1 CLIC1 IER3 EFHD2 TSC22D3 YBX3 LGALS2 PPDPF CTSZ RETN HLA-DQB1 UBC IFITM3 EIF1AY EEF1G HLA-B TAGAP RPS17 RPS29 RNASEK RPS2 CSNK2B SRSF9 NDUFA13 CD93 ATP5MJ HLA-DQA2 DUSP2 GADD45B MT-CO3 RPL26 CEBPB CEBPD FTH1 RPS27 RNASET2 SNX3 RPS10 CCL3 MT-ND5 IER2 YPEL3 NDUFB1 TXNL4A HBB LY6E RPL41 ZFP36 S100A10 CD36 LSP1 KCTD12 NFKBIA CD74 MT-ND2 MT-CO1 PTP4A2 PNRC1 PER1 PPP1R15A RPL17 IMPA2 CD99 GIMAP1 LTA4H JUNB TNFAIP3 PLAUR RPS4Y1 H1-10 TRAPPC5 RPS26 HLA-DRB5 PSMB9 PSME2 BRI3 JUN S100A8 TAGLN2 SECTM1 CD302 MZT2B TNF CYBA ID2 VIM DDIT4 NBPF26 TMBIM4 ATP5ME MT-CYB VCAN CRIP1 S100A12 MT-ND3 ARPC1B CCL4 MT-ND4L HLA-C DUSP6 MT-ND6 MT-ATP8 MT-CO2 ACTR2 PLP2 RPL39 CHPT1
Column: pnas.2023216118.sd03.xlsx-Dataset_S3-Unnamed_310

Genes (50): EPSTI1 HBB NFKBIZ SGK1 LY6E EIF1AY LGALS2 MX1 RNF213 ISG15 KLF6 IFITM3 VAMP5 RETN PPP1R15A UBE2L6 GAPDH PCBP1 TMEM176B DUSP1 RBM3 XAF1 FOS TMEM176A CD52 TSC22D3 MYADM UTY IFI44L CCNL1 CD68 MCL1 EGR1 APOBEC3A IFITM1 RPS4Y1 FTH1 FOLR3 PYCARD RPL36AL PPDPF IFITM2 FOSB IFI6 STK17B KLF4 DUSP6 RPS4X DDX3Y JUN
Column: pnas.2023216118.sd03.xlsx-Dataset_S3-Unnamed_315

Genes (175): ISG20 S100A12 ATP5MJ KLF4 RPL8 RPL6 PLAUR CCL4 ATRX CDKN1A RSRP1 CCL4L2 ACTR2 ASH1L DDX17 PGLS MYOM2 HNRNPU MT-CO3 MNDA TIMP1 VAMP5 CD68 SDCBP VCAN RPLP0 MT-ND2 ATP5MC2 HIGD2A YBX3 FLNA JMJD1C CYBB ANKRD44 PSME1 MT-CO2 HNRNPA2B1 LY6E LGALS3 GADD45B TM9SF2 FTH1 STK4 WASHC1 COX5B CELF2 EVI2B MX1 RPS29 MT-CYB PNRC1 ISG15 PSME2 CD302 FCGR3A TXNIP MT-CO1 EIF2S3 ID2 PSMB10 MT-ND5 GCA IFITM3 CUL5 TNF ATP6V1B2 RPS17 CCL3 CD74 UBE2J1 RETN MYL6 PPDPF WAS XRN2 ZEB2 TSPO PTGES3 EPS15 RPL29 LAIR2 WASHC4 TMSB10 ERBIN EEF1D PSMB9 ATM ALKBH7 MYADM WARS1 RPL38 PTPRC MT-ND4L SCAF11 IFNGR1 ITGB1 SRSF11 DUSP6 UBXN1 AP1S2 JUNB MT-ND3 RPS3 HLA-DQA2 KPNA4 KLF6 TCIRG1 CD36 IER3 DNAJC15 LUC7L3 HMGB1 PLAAT4 NBPF10 FOLR3 CMTM6 CALM2 IL7R RGS10 CEP350 RPL36AL PTP4A2 LGALS9 CD53 SERPINA1 UPP1 CFP SET ATP5PD SNX3 DDIT4 NFKBIA CCL3L1 RPL19 FOS CLIC1 RPL39 TERF2IP ACTR3 FTL BST2 GAPDH SCAND1 RPL17 DRAP1 PAK2 CST3 IER2 DUSP2 N4BP2L2 GLIPR1 BCLAF1 EIF3E KRT10 TMEM219 FXYD5 ZNF207 SMCHD1 IFITM2 S100A9 IFI30 RPL7A MT-ATP8 PYCARD IFITM1 RPS9 NBPF14 DYNLL1 APOBEC3A HLA-C SFPQ UBB UBE2L6 CAPZA1 NAP1L1
Column: pnas.2023216118.sd03.xlsx-Dataset_S3-Unnamed_320

Genes (56): CEBPD HSP90AB1 ISG15 ANXA5 RPS17 HLA-DRB5 TMBIM4 NUCLEOLIN RPL26 PTP4A2 RETN KLF2 PRKCB NAA10 STXBP2 GIMAP7 RNASEK TRAPPC5 RPL39 ARPC1B HLA-DMA MNDA LGALS2 PCBP2 CRIP1 NFKBIA NBPF26 CCL3 CCL4L2 MT2A CSNK2B RPS26 RGS2 RPS4Y1 MT-ND6 CCL3L1 IFITM2 RPS10 HBB CEBPB TNFAIP3 BRI3 EEF1G NDUFA13 EIF5A IGSF6 IL2RG MT-ND3 HLA-DRA HNRNPA2B1 MT-ATP8 MS4A6A IFI6 RPL17 FCGR3A CD52
Column: pnas.2023216118.sd03.xlsx-Dataset_S3-Unnamed_325

Genes (109): GADD45B RNASEK CD7 ATP5MK RPS26 RPS4Y1 MICOS10 PTP4A2 TMBIM4 CD93 CLEC10A NFKBIA UBC TAGAP IER3 NDUFA3 BRI3 CTSW EIF1AX MZT2B CEBPB TXNL4A JUN FGFBP2 NDUFA13 RPS29 ARPC1B ZFP36 CEBPD TSC22D3 MT-CO2 CXCR4 HLA-DQA2 CD302 LGALS2 SPON2 LAIR2 CTSZ CD74 CLIC1 EVI2B PER1 MT-CO1 S100A12 IER2 RPS2 MT-ND6 TNF HLA-DRB5 TRAPPC5 RPL41 GCH1 KLF2 CHPT1 MYOM2 LSP1 PPP1R15A HLA-DMA S100A8 RPS27 CRIP1 NAA10 LY6E CYBB CCL4 HLA-DPA1 EEF1G RPL39 NCF1 MT-ND5 HLA-DRB1 RPS10 CYBA DUSP2 YPEL3 SECTM1 LTA4H RETN RPS17 RPL26 SNX3 PRF1 MT-ND3 HBB YBX3 ATP5MJ SRSF9 HEBP2 CD99 DDIT4 DUSP6 MT-ND4 HLA-B CSTA HLA-F ATP5ME MT-ND4L CSNK2B ACTR2 MT-ATP8 RPL17 CCL3 TAGLN2 JUNB PSME2 CLIC3 NBPF26 MT-CO3 HLA-C
Column: pnas.2023216118.sd03.xlsx-Dataset_S3-Unnamed_330

Genes (51): STK17B TNFSF10 RPS2 EIF1AY LYZ HSPB1 PSME2 RETN MYADM HNRNPH1 CD52 CD68 OAS1 IFIT3 KLF6 HBB FOLR3 SGK1 RPS4X CCNL1 FOSB UTY DDX3Y LY6E TSC22D3 MT-CO3 HIGD2A ISG15 FOS TMEM176A VAMP5 TNFAIP3 DUSP1 CST3 HLA-DQA2 SERPINA1 BST2 AIF1 MT-ATP6 IFI44L PCBP1 IFI6 APOBEC3A S100A11 PARK7 MBNL1 IFITM3 MX1 FTH1 TMEM176B RPS4Y1
Column: pnas.2023216118.sd03.xlsx-Dataset_S3-Unnamed_335

Genes (110): FCN1 RPS3 SULT1A1 MT-CO2 PLAAT4 PSME1 MT-ATP8 RETN GAPDH EEF1D LILRB1 RPS29 MT-ND5 PRRC2C SHISA5 NAP1L1 PNRC1 MT-ND3 PSMB9 CUX1 UTRN ANKRD44 DDX17 WNK1 DUSP6 RPL36AL EIF3A LYPD2 APOBEC3A CXCR4 LY6E WARS1 MT-ND4L STK4 WAS RGS10 MT-CO1 TIMP1 DDIT4 IER2 IFI6 MX1 RPS9 ATP5MJ IFITM3 S100A8 GCH1 PTP4A2 CD68 LILRA2 SERPINB9 PPDPF CAPZA1 RSRP1 RNPEP ADK HLA-DQA2 NBPF14 RPL19 IFITM2 N4BP2L2 VAMP5 ACAP2 PSME2 FCGR3B HIGD2A MT-CO3 DYNLL1 RBM39 SIDT2 LUC7L3 ATP2B1 SOD1 TNF HLA-C HNRNPU CALHM6 RPL38 CALM2 WSB1 LYST TLE4 NBPF26 ACTR3 FTH1 IFITM1 SFT2D2 ARRB2 HNRNPA2B1 UBE2L6 PAK2 RPL7A MCTP1 ISG15 MNDA MOB1A OAS1 NBPF10 LYN MT-CYB NKTR JUNB TXNIP TMEM165 ARF6 PTPRC RTN4 ACTR2 NFKBIA ITGB1
Column: pnas.2023216118.sd03.xlsx-Dataset_S3-Unnamed_340

Genes (44): CRIP1 MNDA EEF1G CEBPB IFITM2 FOS CD63 HLA-DRA SECTM1 HBB ARPC1B RPL41 TMBIM4 LYN PECAM1 MT2A MT-ND6 TMEM176B CD52 BRI3 RPS10 TXNIP C1QA DUSP5 RPS17 RHOC CSNK2B RNASEK MT-ND3 TYMP C1QB KLF2 SOD2 RPL26 TMEM176A MT-ATP8 RPS4Y1 NDUFA13 PDK4 HLA-DRB5 RPS26 RETN VMO1 RPL17
Column: pnas.2023216118.sd03.xlsx-Dataset_S3-Unnamed_345

Genes (75): MT-ATP8 RNASEK MT-ND6 UBC SNX3 HES4 NBPF26 S100A8 DUSP5 RPS26 BRI3 LILRB1 FOS RPS10 NBPF14 TYMP ZFP36 NDUFA13 KLF2 IFITM1 HLA-B CEBPB CXCR4 RHOC SECTM1 RPS4Y1 ARPC1B GIMAP1 SRSF9 DDIT4 EVI2B RPS27 RPS29 HLA-DRB5 TXNL4A RPS17 EEF1G FCN1 PTP4A2 TRAPPC5 LSP1 EFHD2 CRIP1 MT-ND3 HLA-C TNF RPL39 APOBEC3A DUSP6 RPL26 NFKBIA RNF144B JUNB CSNK2B MT-ND4L PDXK TMBIM4 RPL17 KLF6 C1QB RAB5C HLA-DQA2 GCH1 LYL1 MT-ND5 YBX3 TSC22D3 CTSZ MZT2B RPL41 MT-CO1 SIRPB1 DUSP1 MICOS10 SULT1A1
Column: pnas.2023216118.sd03.xlsx-Dataset_S3-Unnamed_350

Genes (28): IFITM3 DDX3Y RNF144B HBB ISG15 MX1 HLA-B LY6E TMEM176B IFI6 EIF1AY HLA-DQB1 PPDPF NFKBIZ TMEM176A APOBEC3A RPS4Y1 IFITM1 DUSP1 HLA-DQA2 RPS2 RPS4X NBPF14 LYN IFI44L TSC22D3 CD52 UTY
Column: pnas.2023216118.sd03.xlsx-Dataset_S3-Unnamed_355

Genes (150): WASHC4 RPL19 MYLIP NAP1L1 SMDT1 TSC22D3 FXYD5 MYCBP2 RBM39 N4BP2L2 MT-ND3 TCF4 GAPDH CXCR4 JUN RPS29 DOCK8 TNRC6B HLA-DQA2 SON ZNF292 LAPTM5 PRKCB PPDPF SCAF11 HNRNPU NIBAN3 EVI2B BTLA JMJD1C ARGLU1 EIF1AY IKZF1 DDX17 NFKBIA BCL11A ANKRD11 LYZ ACTR2 LUC7L3 ATM MT-ND4 MDM4 SMCHD1 ATRX KLF6 RPS3 NIPBL RPL8 CHD2 RIPOR2 PAX5 MEF2C COBLL1 ZFP36L2 TTC14 PTP4A2 RPL14 PRRC2C ARID1B RALGPS2 MS4A1 CHD9 ADD3 PSMC6 STX7 ETS1 DYNLL1 STK17B FCRL3 MACF1 RPS20 ZNF638 HSP90AA1 SWAP70 LYST MALT1 H3-3B PHF14 EEF1B2 S100A8 RSRP1 S100A9 RPL5 ITGA4 FNBP4 RPS9 BPTF RPLP0 ITPR1 IFITM3 ADK ITSN2 STRBP CCNL1 ROCK1 MT2A GCC2 CD74 MTPN SFPQ PLP2 ZBTB20 BACH2 ASH1L UBXN4 TRIM56 DDIT4 STAG3 RPS3A RPL36AL FOS CELF2 FCHSD2 RBBP6 OGA NACA AKAP9 NBPF14 FNTA RPL29 SRSF11 ISG20 NR3C1 RPL7A DICER1 JUNB REL MYC NKTR UVRAG RPL6 ZFP36 WSB1 SETX RPL38 PRPF38B ANKRD44 ZRANB2 PCDH9 TMEM154 RPL12 KDM5A TGFBR2 MBNL1 PHF3 HLA-DRB5 UTRN FCRL1 FTH1
Column: pnas.2023216118.sd03.xlsx-Dataset_S3-Unnamed_360

Genes (49): PCBP2 HBB CD69 YPEL3 RPL17 HLA-DRB5 MT-ND6 SMAP2 S100A8 TSC22D3 PPP1R15A JUNB RPS10 DUSP1 MT2A S100A9 RPL26 RNASEK HLA-DQA2 RPS4Y1 MT-ND5 TUBA1A KLF2 MT-ND3 LCN8 CST3 KLF6 IER2 EVI2B RPS17 HLA-B FOS JUN PTPRCAP MT-ATP8 LYN PCBP1 UBC EEF1G KCNG1 LYZ CHPT1 TYROBP MT-ND1 YBX3 MZT2B CSTB RPS27 HLA-DRB1
Column: pnas.2023216118.sd03.xlsx-Dataset_S3-Unnamed_365

Genes (100): PIK3IP1 HLA-DQA2 H4C3 RPS21 TXNL4A MYC RPS27 CD99 AKAP9 RPS3A ZFP36L2 SNX3 LYN PACS1 PTP4A2 RPLP0 YPEL3 CXCR4 HLA-B PNRC1 HBB UBC RALGPS2 HLA-F JUNB RPS10 PTPRCAP RPL38 SESN1 PPDPF STT3B KCNG1 NFKBIA OPN3 SF1 HLA-DQA1 RPL17 MALT1 FCRL1 EIF1AY KLF2 SRSF9 SMAP2 CTSZ MEF2C RPL39 MT-CO1 RPS4Y1 BACH2 ANKRD11 CCNG2 MT-ND6 RPL26 MT-ATP8 RPS29 CD180 STX7 HLA-DRB5 CIRBP HLA-C MT-ND5 HNRNPL NDUFA3 DDX17 FCRL3 LYL1 ADAM28 MAP3K1 STAG3 TSC22D3 MZT2B VAV3 CHMP4B EIF1 MT-ATP6 RBBP6 EVI2B BPTF NBPF14 MT2A BASP1 EEF1G BCL11A DDIT4 SFPQ TXNIP RPS17 CHPT1 RNASEK H1-10 PHF14 LAPTM5 H3-3B S1PR4 DUSP1 HLA-DRB1 MT-ND3 IFITM3 ZFP36 CD69
Column: pnas.2023216118.sd03.xlsx-Dataset_S3-Unnamed_370

Genes (19): TSC22D3 IER2 LCN8 TXNIP IFI44L UTY CSTB RPS4X DDX3Y RPS4Y1 DUSP1 EIF2S3 EIF1AY H4C3 HLA-DQA2 KDM5D ID3 HBB MT-ND3
Column: pnas.2023216118.sd03.xlsx-Dataset_S3-Unnamed_375

Genes (169): DDIT4 ITGA4 ARHGAP15 SRSF11 MYLIP JCHAIN CPNE5 SP140 ATM ZBTB20 UVRAG CHD1 N4BP2L2 CHD2 NBPF10 WASHC4 NKTR PLD4 EPC1 CEP350 EML4 H3-3B PTP4A2 MYCBP2 NFKBIA DUSP2 MT-CO1 PPDPF RPS29 OGT MT1X CRIP2 UTRN TNRC6B MT-ND3 ARID4B NBPF14 SETD5 MARCKS BCL11A ZNF296 GSTK1 SETX KMT2C RIPOR2 JUNB HNRNPU ETS1 RBM25 SMCHD1 RPL6 PPP4R3A ZRANB2 TGFBR2 ARID1B PCM1 RPS3A PHF3 MDM4 S100A10 CELF2 LAPTM5 CXCR4 SRRM2 LUC7L3 PARP15 ARGLU1 ZFP36 SNX10 BACH2 AUP1 CCNL1 PRRC2C TAGLN2 IKZF1 HIGD2A HLA-DRB5 RBM39 ISG20 S100A9 GSN TSC22D3 SFPQ MT-ND4 TCF4 PNRC1 IFITM3 ARHGDIB PLP2 ATRX WSB1 CD99 RALGPS2 ATF7IP NAP1L1 STX7 RPL14 HLA-DQA2 IKZF3 CD74 IFI16 CD180 ANKRD11 PAX5 SSH2 ZNF638 EEF1G PTPRC SMDT1 FCRL1 S100A8 RPL36AL ZEB2 PHF14 ZFP36L2 SLC38A1 FXYD5 COBLL1 NIBAN3 MTPN SLC75A1 ASH1L JUN BPTF TKT ACTR2 ANKRD44 RNPC3 MS4A1 RPLP0 JMJD1C ITSN2 HERPUD1 BIRC6 ZNF292 NCOA3 STK4 CSTB UBE3A FNBP4 ARF1 SWAP70 SMARCC1 RPL19 MAP3K1 RPL38 UBE2I KLF6 TTC14 HLA-DQA1 AKAP9 NACA MT-ND6 PRDM2 AKAP13 GAPDH LYZ RSRP1 MBNL1 IL7R FOXP1 REL SCAF11 KMT2A BAIAP3 DDX17 UBXN4 KDM5A MT2A
Column: pnas.2023216118.sd03.xlsx-Dataset_S3-Unnamed_380

Genes (47): CD9 EIF2S3 HLA-DQA2 HLA-DRB5 PCBP2 S100A8 RPL41 MT2A MT-ATP8 RCC1 PPP1R15A EIF1AY LYZ RPS10 JUNB EEF1G FOS KLF2 CRIP1 UBC HBB MT-ND6 RPL17 YPEL3 ARPC1B RPS17 NDUFA13 PCBP1 S100A9 EGR1 NAA10 MT1X IL2RG RPS26 JUN TXNIP DUSP1 RPL26 KLF6 EVI2B MT-ND5 MT-ND3 PTPRCAP RNASEK RPS4Y1 CSNK2B HLA-A
Column: pnas.2023216118.sd03.xlsx-Dataset_S3-Unnamed_385

Genes (58): PCBP1 JUNB RPL17 EEF1G COCH CXCR4 TXNIP BAIAP3 IL2RG NIBAN3 RALGPS2 NFKBIA RPS4Y1 HLA-DRB1 MT-ATP8 PTPRCAP ARL6IP1 HLA-B CRIP2 RPL26 NAA10 PTP4A2 UBE2V1 EIF5A CRIP1 SPIB ARPC1B HERPUD1 HLA-DRB5 CSNK2B NDUFA13 MT-ND3 RPL41 ZFP36 ZFP36L2 RNASEK DUSP1 RPS10 H4C3 IFITM3 DDIT4 MT2A RPS17 EVI2B EIF1 HLA-DQA1 KLF2 HLA-DQB1 TSC22D3 MT-ND6 YPEL3 RPS26 MT1X UBC HLA-DQA2 RPS29 SRSF10 CD99
Column: pnas.2023216118.sd03.xlsx-Dataset_S3-Unnamed_390

Genes (28): MT-ND5 LTB MT1X HLA-DQA2 BTG2 RPS4X RPS26 SMAP2 RPS3A CD9 IER2 H4C3 RPL36AL PCBP1 ID3 MT-ND6 ZFP36 KDM5D EGR1 RPS4Y1 UTY EIF1AY DDX3Y EIF2S3 HBB MT2A LYN MT-ATP6
Column: pnas.2023216118.sd03.xlsx-Dataset_S3-Unnamed_395

Genes (24): RPS4X ZFP36 RPL7A HSP90B1 HLA-DQA2 ARSA JSRP1 SMCHD1 RPLP1 EEF1A1 LGALS3 RPL18A RPS29 ICAM3 PPDPF IFITM1 CSTB RPL19 RPL6 RPL29 RPL18 EEF1B2 RPLP0 DDX17
Column: pnas.2023216118.sd03.xlsx-Dataset_S3-Unnamed_400

Genes (47): HLA-DRB5 LILRB4 PDIA3 RPL41 ARPC1B RPL26 RPS15A EEF1G RCC1 RPS26 PDIA4 SRM LYZ GRK6 IFI6 TMBIM4 NDUFA13 C11orf98 HSPA5 PSMA2 RPL17 KLF2 CSNK2B CD38 S100A8 MT-ATP8 HSP90B1 HBB PSMA1 CRIP1 PTPRCAP RPN2 TXNDC5 KLHL14 NAA10 RNASEK RPS17 UBE2V1 MRPS24 RPN1 UBC NME2 RPS4Y1 NPIPA1 CLPTM1L NDUFC2 RPS10
Column: pnas.2023216118.sd03.xlsx-Dataset_S3-Unnamed_405

Genes (46): MZT2B HLA-C UBE2V1 RPS17 NDUFA13 SRSF9 ARPC1B MT-CO1 ICAM3 EEF1G MT-ND5 RPL17 UBC EIF1AY PTPRCAP MYCBP C11orf98 RPL41 RPS10 RNASEK SSR4 MT-ND6 HLA-DQA2 CSNK2B NME2 TXNL4A MT-ND3 MT-CO2 HBB HLA-F ATP5F1E DDIT4 HLA-DRB5 RPL26 ROMO1 PSMA2 FXYD5 RPS4Y1 TMBIM4 HLA-B CD59 SLC1A5 RPS29 MT-ND4L MT-ATP8 MT-CO3
Column: pnas.2023216118.sd03.xlsx-Dataset_S3-Unnamed_410

Genes (14): CD38 HLA-B RPS4Y1 HBB EIF1AY PCBP1 TXNDC5 UTY KDM5D IFITM1 CYBA RPS4X CMTM7 BST2
Column: pnas.2023216118.sd03.xlsx-Dataset_S3-Unnamed_415

Genes (28): RPL18 RPL39 RPL29 HLA-DPA1 RPL4 RPS27 RPS3 RPS9 RPL18A ARGLU1 RPL14 RPL6 RPL7A ZFP36 RPLP0 HLA-DQA2 RPS4X RPS7 RPL38 RPL19 LAPTM5 NBPF14 RPL5 NACA RPS29 JUNB FTH1 CD74
Column: pnas.2023216118.sd03.xlsx-Dataset_S3-Unnamed_420

Genes (5): HLA-B MT-ATP8 FOS MT-ND3 RPL26
Column: pnas.2023216118.sd03.xlsx-Dataset_S3-Unnamed_425

Genes (26): RGS2 RPS27 LAPTM5 RHOB HLA-B DUSP1 RPS29 PTP4A2 ZFP36 MT-ATP6 ISG20 TSC22D3 RPL39 RPS4Y1 EEF1G HLA-DQA1 HLA-DQA2 MT-ND3 RPL26 CXCR4 HLA-DRB5 JUNB RPL17 MT-ATP8 UBC CTSZ
Column: pnas.2023216118.sd03.xlsx-Dataset_S3-Unnamed_430

Genes (7): EIF1AY RPL39 HLA-B RPS2 RPS4X RPS4Y1 HBB
Column: pnas.2023216118.sd03.xlsx-Dataset_S3-Unnamed_435

Genes (81): SFPQ UBL5 FXYD5 S100A10 RPL36AL KLF6 COX4I1 SMDT1 EEF1D PNRC1 HLA-DRB5 SMCHD1 RPSA DDX17 EIF3F RBM39 PTP4A2 RPL19 NKTR ATM ACTR2 HLA-DQA2 LUC7L3 MBNL1 OGT GAPDH CDK17 LAIR2 CD74 RPL29 FTH1 RSRP1 CD7 RPLP0 ACTR3 RPS9 CD3E RPS3 HLA-DPA1 RPS4X PPDPF KLRG1 JAK1 RPL23A WAS FUS SMAP2 RPL7A RPL12 RPL14 STK17A CLEC2D GZMB DUSP2 BIN1 PLEK FOS SRSF11 LY6E SLC38A2 SH2D2A NACA MYOM2 RPS29 IFITM3 HNRNPU RPL38 JUN DUSP1 ISG20 DDIT4 RPL39 UBE2I EEF1B2 RPL5 OGA MT-ND3 RPL18A RPL6 BTG1 ARAP2
Column: pnas.2023216118.sd03.xlsx-Dataset_S3-Unnamed_440

Genes (47): PTPRCAP KLF2 LYZ RPS10 S100A8 HSP90AA1 KLF6 JUNB RPS26 IER2 CSNK2B UBC S100A9 NFKBIA EIF2S3 FOS HDAC1 EIF5A CCL5 RPS17 LAIR2 CDC42 JUN HLA-B RPL26 PSIP1 GZMB HSP90AB1 EEF1G IL2RG RPS4Y1 MT-ND5 JAK1 RPL41 SH3BGRL3 PCBP2 RPL17 CRIP1 MT-ATP8 DUSP1 CD3E RNASEK GNLY RPS20 ZFP36L2 MT-ND6 MT-ND3
Column: pnas.2023216118.sd03.xlsx-Dataset_S3-Unnamed_445

Genes (53): TSC22D3 GIMAP1 DDIT4 CRIP1 PTP4A2 HLA-F RNASEK HLA-B SRSF9 TXNL4A MT-ATP8 RPL41 RPS2 SMIM7 ARPC1B AREG JUNB EEF1G YPEL3 H3-3B HLA-C RPL17 CXCR4 KLF2 CD3E PTPRCAP STK17A CSNK2B RPS29 UBE2V1 HLA-DQA2 RPS17 DUSP1 EIF5A HLA-DRB5 MT-ND3 HBB RPS4Y1 IL2RG DUSP2 RPS26 RPL26 ZFP36 FCGR3A ATP5F1B PCBP2 AP2M1 UBC XCL2 RPS10 BIN1 NFKBIA MT-ATP6
Column: pnas.2023216118.sd03.xlsx-Dataset_S3-Unnamed_450

Genes (20): UTS2 KLRC3 KIR3DL1 IL32 CAPG CCR7 MYOM2 CD3E HLA-B RPS2 RPS3A KLRG1 DDX3Y HBB FXYD5 HSPB1 RPS4Y1 UTY EIF1AY RPS4X
Column: pnas.2023216118.sd03.xlsx-Dataset_S3-Unnamed_455

Genes (100): SH3BP5 CELF2 KLRG1 FGFBP2 STK17A WAS RPL15 DDIT4 H1-4 LGALS1 AREG CCL5 RPL39 LUC7L3 RPL27A HNRNPU GZMB HLA-DRB5 ATM RPL12 CD7 LAIR2 RPL6 RPL14 GAPDH HLA-DPB1 TXNIP RPS29 RBM39 DUSP1 KLF6 FXYD5 CHD2 MBNL1 RPS7 AAK1 SLC38A2 PKM CD3E HLA-DPA1 PNRC1 PTP4A2 PPDPF JAK1 DDX17 FUS BIN1 ARF6 POLR2L RPS4X EPC1 CD52 ISG20 ZFP36 FTH1 MT-ND3 ACTR3 RPL38 NKTR NFATC2 RPL7A FCGR3A SFPQ KLRC1 RACK1 RPL19 S100A10 RPL18A RSRP1 VIM RAMP1 GZMH DUSP2 IFITM3 RPL8 MYBL1 SRRM2 EIF3F FMNL1 SRSF11 YTHDC1 CEBPD CCDC88C NACA RPLP0 PRRC2C S100B RPL5 CD74 MYOM2 SHISA5 SELPLG RPS3 DIP2A RPL29 JUN SH2D2A KMT2A RIPOR2 KIR3DL2
Column: pnas.2023216118.sd03.xlsx-Dataset_S3-Unnamed_460

Genes (81): RPL27A LYZ SH2D2A RPL17 RHOC TMED9 ETS1 MT-ATP8 MT-ND6 PRMT2 RPL13A S100B ACTB ARL4C NFKBIA KLF2 EFHD2 HLA-DQB1 RPL39 ACTG1 LYN RPS20 CEBPB CEMIP2 EEF1G RPS17 RBM38 RPL41 RPS4Y1 RPL26 ABHD17A GK5 S100A9 JUN HNRNPA2B1 S100A8 FHL3 GZMM MT-ND3 PCBP1 MT-ND4L HSPA5 RPS10 UBC CRIP1 RNASEK MT-CO2 RPS26 DUSP1 CNN2 ANXA6 PTPRCAP NDUFA13 MT-ATP6 MT-ND5 FOS MT2A PTPN6 MZT2B CD160 SRSF9 C11orf98 MT-ND4 HBB XCL1 YPEL3 MAP2K2 SSBP4 MT-CYB IL2RG UBE2V1 MT-CO1 LAIR2 ASCL2 VASP KLF6 CD3E PTP4A2 CSNK2B HSP90AB1 CORO1A
Column: pnas.2023216118.sd03.xlsx-Dataset_S3-Unnamed_465

Genes (148): RPS28 MZT2B CEBPD XBP1 RPS21 TBX21 CSNK2B ZBTB7A POM121C COX17 SRSF9 EEF1B2 TMEM204 BCL7C CD52 LY6E KLF2 RPS27 SSBP4 RPL39 ANKRD11 EEF2 RBBP6 RABL6 ARF6 UBE2V1 ATP5F1E PTPN18 GIMAP1 PHF14 MT2A AKR1C3 CD3E EIF3F PSAP ASH1L RNASEK MT-ND4L FGFBP2 PPDPF RPS4Y1 TSC22D3 PNRC1 TMEM203 KIR3DL1 MICOS10 AAK1 PTPRA IQGAP2 DUSP1 RPL17 ABHD17A ATP5ME FNTA GLRX5 NFKBIA STUB1 SNRPG NLRC3 PRF1 SPON2 PPP2R5A SNX3 AUTS2 RBMS1 PTPRCAP MAP2K2 TNIK LYN RPL15 HLA-C RPL41 CXCR4 HLA-B TXNL4A SELPLG DHX36 DDIT4 CRIP1 ATM HLA-F NDUFA3 KIR2DL1 ATP5MK GZMH TMA7 YPEL3 CXXC5 RPL18A HLA-DQB1 RHOC MT-ATP8 KIR3DL2 FMNL1 CYBA ACTG1 PCBP2 RPS10 UBL5 ARL4C MT-ND3 MT-ND4 LYZ RBM3 MT-ND2 EFHD2 HBB MT-ND6 RPL26 CELF2 C11orf98 RAC2 PTP4A2 CCDC88C RPS2 JUNB FXYD5 MYOM2 PRKX RPLP0 SRSF10 H1-4 NDUFB1 BIN1 POLR2L AREG NDUFA13 ARPC1B EEF1G EIF1AX RPS29 IFITM3 ZFP36 UQCR11 UBC RPS17 MT-ND5 SFPQ MT-CO1 FCGR3A RPSA RPL13A STK17A IL2RG MYBL1 RPS26 TMBIM4 ARL6IP1
Column: pnas.2023216118.sd03.xlsx-Dataset_S3-Unnamed_470

Genes (33): HBB HLA-B RPS4Y1 TXNIP DUSP1 DDX3Y FASLG CCL5 DDIT4 CD3E MT-ATP6 LAIR2 EIF1AY RPL36AL PTGDS TSC22D3 GIMAP4 UTS2 RPS4X UTY H4C3 TNFRSF18 S1PR1 MT-ND3 HLA-DRB5 SHISA5 CD7 CD74 KIR3DL1 EIF1AX PCBP1 MT2A S100B
Column: pnas.2023216118.sd03.xlsx-Dataset_S3-Unnamed_475

Genes (113): RPSA RPL12 CD3D TMEM35B RPL7A RPL39 RPL38 WAS SH2D2A RACK1 FNBP4 RPS7 CELF2 PRRC2C GZMB DUSP1 DUSP2 MT-ND3 ERAP2 FGFBP2 RPL8 BIN1 UBL5 CD74 GIMAP7 HLA-DQA2 CD7 TPT1 SMCHD1 UCP2 ZNF683 TC2N SLFN5 RIPOR2 NBPF14 CCL4L2 FTH1 EEF1B2 N4BP2L2 DHX36 UBXN4 TXNIP NKTR SLA2 RPL15 KLRD1 JUN MYOM2 LAIR2 HLA-DRB1 RPL18A KIR2DL1 PPDPF RPL36AL ARRB2 VIM CD3G PRSS57 RPS3A NKG7 PABPC1 FCRL3 CST7 RPL5 RPS29 KMT2A SHISA5 RPL29 SON IGFBP7 GAPDH FUS DIP2A RNF149 POLR2L RPS27 KLF6 ATM RPL19 PRMT2 RPS26 ITGB1 RBM39 LGALS3 H3-3B PLEK DDIT4 RPL6 RPL14 SRSF11 CD99 CMC1 RPLP0 RPL4 KIR3DL2 ISG20 NACA KIR3DL1 CD52 SELL RPS3 SPOCK2 CX3CR1 HLA-DRB5 ITM2A RPS21 DDX17 NDUFA3 LUC7L3 ZFP36 RSRP1 ATRX FXYD5
Column: pnas.2023216118.sd03.xlsx-Dataset_S3-Unnamed_480

Genes (71): IL2RG JUN KIR2DL1 EMP3 RPL17 MT-ND3 YPEL3 ALOX5AP KLRC2 HLA-A IFITM3 CHST2 MT-CO2 GADD45B HLA-DRB5 RPS17 RPL26 CD3G UBE2V1 PGK1 LYZ RPS26 ANXA5 MT-ND4L ITM2B RPS4Y1 IFI6 LYN TBXAS1 RPL41 CXXC5 S100A9 MZT2B MT-ATP8 UBC EFHD2 EEF1G AKR1C3 IFITM2 KIR2DL3 SELL HNRNPA2B1 MAP2K2 RPS10 TXNIP CRIP1 SH2D2A C11orf98 CD3E HBB IL32 RHOC NAA10 PTP4A2 NDUFA13 KLRB1 HLA-DQB1 MT-ND5 KLF2 KLF6 MT-ND6 DUSP1 HSP90AB1 CSNK2B TYROBP HSP90AA1 CD3D RNASEK IGFBP7 ARL4C GK5
Column: pnas.2023216118.sd03.xlsx-Dataset_S3-Unnamed_485

Genes (121): ZFP36L1 HLA-C DDOST PRKX CCL4L2 CD3E SRRM2 EFHD2 GZMH MT-ND5 UBC MT-ATP8 PRF1 RALBP1 SRSF9 ATP5ME ZFP36 CCDC88C ABHD17A MT2A NFKBIA KLRB1 SFPQ PTGDS TMEM204 DDIT4 JUNB NDUFA13 PRSS57 ATP5MK DUSP1 CXXC5 NDUFA3 RPS27 ANKRD44 RBM3 CD52 FGFBP2 ATM RHOC IL32 RPL39 ACTG1 ARL4C KLF2 XCL2 GIMAP1 HLA-B NLRC3 RPL26 FCGR3A RPS17 ZBTB7A SRSF10 TMEM258 RPS28 ARL6IP1 FNTA LY6E UTS2 HLA-DQB1 FMNL1 SPOCK2 LAIR2 RCSD1 PTP4A2 RPS29 HLA-DQA2 EIF1AX MYBL1 KIR2DL3 EIF1AY KIR3DL2 ARPC1B HLA-DRB5 RPS4Y1 IKZF1 ARF6 PPDPF IL2RG EVI2B CRIP1 LSP1 CXCR4 CD99 ATP5F1E MT-CO1 HLA-F TXNL4A CALR CSNK2B ANXA2 NAA10 SON RPS10 TSC22D3 RBMS1 YPEL3 FCER1G DDX3Y MT-ND3 CEP350 RPL38 IFITM3 HBB C11orf98 EEF1G MYOM2 MT-ND4 MT-ND6 IQGAP2 UBE2V1 PTPRCAP RPL41 CMC1 RAC2 ANKRD11 RNASEK MZT2B RPS21 RPL17
Column: pnas.2023216118.sd03.xlsx-Dataset_S3-Unnamed_490

Genes (46): KIR3DL1 TSC22D3 PRSS57 S100B CMC1 PCBP1 CLIC3 EIF1AY HLA-B NCOR2 DUSP1 RPS4X LY6E HLA-DRA CD74 RPS2 FCER1G SYNGR1 H1-4 HBB LAIR2 HLA-DRB1 KIR2DL1 KDM5D RPS3A KLRC2 HLA-DRB5 CD3E WAS EIF2S3 GZMK KLF2 PTGDS UTS2 ITGAM AKR1C3 CD7 PABPC1 DDX3Y RBM3 ZNF683 HLA-DQA1 SPON2 UTY DUSP2 RPS4Y1
Column: pnas.2023216118.sd03.xlsx-Dataset_S3-Unnamed_495

Genes (62): PNRC1 IFI6 TXNIP MT-ND3 MT-ATP8 HNRNPU RPS27 LYZ HLA-DQA2 ARF6 IFITM1 RETN MT-CO1 BPTF HLA-DQA1 FOS NAP1L1 LY6E IFITM2 WASHC1 RSRP1 EVI2B MT-CO3 PSMB9 WAS SFPQ PPA1 LAP3 SCAF11 CEP350 NFKBIA KLF6 EIF3A NBPF14 WSB1 PTPRC RPL23 FTH1 ATP2B1 IFITM3 ZFP36 PTP4A2 RPS20 RPL39 MX1 RPL38 GAPDH PPDPF DDX17 UBE2L6 RBM39 PSME2 NBPF26 HIGD2A ACTR2 DDIT4 NBPF10 TSPO MEF2C RPS29 MT-CYB HLA-C
Column: pnas.2023216118.sd03.xlsx-Dataset_S3-Unnamed_518

Genes (42): EIF2S3 RPL17 RPS26 CLEC12A MRPS24 CRIP1 RPL41 MT-ATP8 ANXA5 PSMA2 BRI3 MNDA RNASEK TYMP CD52 RPS4Y1 RHOC ETV6 RPL26 CALM2 CSNK2B RPS10 RPS17 MT-ND6 PCBP2 PSAP CTSS ARPC1B UBC HLA-DRB5 PSMA1 NME2 TMBIM4 TRAPPC5 HBB MT-ND3 MT2A NBPF14 TXNIP EEF1G NDUFA13 MZT2B
Column: pnas.2023216118.sd03.xlsx-Dataset_S3-Unnamed_523

Genes (69): RPL39 TRAPPC5 RPS26 UBE2V1 MT-ATP8 MT-ND6 FCER1A MZT2B PSMA1 NBPF26 H1-10 RPL41 RPS17 EFHD2 EVI2B WASHC1 GADD45B SIRAL2 HBB ZFP36 RPS29 TMBIM4 TAGLN2 AREG NAA10 ENHO JUNB HLA-B CRIP1 PSMA2 CTSZ RPS2 BRI3 MT-ND5 NME2 IL2RG LYZ ARPC1B CYBA HLA-C NDUFA13 RPL26 EEF1G RPS10 HLA-DQA2 UBC ID2 CSNK2B PTP4A2 SRSF9 HLA-DRB5 RNASEK ETV6 CXCR4 NFKBIA TSC22D3 RPS4Y1 RPS27 TYMP LILRA6 PER1 DDIT4 RPL17 RNASET2 MT-ND3 CEBPD NDUFA3 HEBP2 RHOC
Column: pnas.2023216118.sd03.xlsx-Dataset_S3-Unnamed_528

Genes (24): CD52 RPS4X IFI44L UBE2L6 IFITM2 DUSP1 MX1 HLA-B IFITM3 HBB DDX3Y TMEM176B HLA-DQA2 XAF1 IFITM1 DDIT4 LY6E UTY RPS4Y1 LGALS2 EIF1AY IFI6 EPSTI1 ISG15
Column: pnas.2023216118.sd03.xlsx-Dataset_S3-Unnamed_533

Genes (41): S100A11 RPL29 CD68 FTH1 N4BP2L2 LENG8 HMGA1 NACA PSME1 RPL18 BST2 RPL7A RPS3 RPS3A IFI35 CD74 HLA-B FXYD5 RPL39 MT-CO3 RPS5 TAGLN2 RPL6 NBPF14 PFN1 TCF4 HLA-C EEF1B2 RPLP1 RPL19 RPL18A HLA-DQA2 RPS9 KLF6 RPLP0 RPS29 IRF7 IFI44L DDX17 MT-ND3 RPS4X
Column: pnas.2023216118.sd03.xlsx-Dataset_S3-Unnamed_538

Genes (21): UBC DUSP1 RPS27 RPS26 NME2 PLEKHD1 EEF1G HSPA5 EIF4A3 KLF6 ATP5F1E RPL17 RPL39 RPL34 RPL26 RPS15A RPS28 HLA-DRB5 RPL37 FOS HIGD1A
Column: pnas.2023216118.sd03.xlsx-Dataset_S3-Unnamed_543

Genes (48): MT-CO2 BCL11A SPIB ARPC1B VIPR2 MT-ND4 TXNL4A HLA-DQA2 MT-CO1 RPL34 PSME1 MT-CO3 EIF1AY RPS29 PPP1R14B CTSZ CIRBP RPL26 ZFP36 RPL39 RPS28 EIF4A3 ARHGDIB SRSF9 RPS4Y1 RPS27 EEF1B2 ATP5F1E EEF1G RPL17 PLEKHD1 RPL37 HLA-C DDIT4 TAGLN2 CXCR4 HLA-B SNX3 CFL1 HLA-DRB5 HNRNPA1 RPSA RPS17 MZT2B CYBA CORO1A MT-ND3 RPS2
Column: pnas.2023216118.sd03.xlsx-Dataset_S3-Unnamed_548

Genes (16): RPS4X EIF1AY MX1 BST2 DDIT4 KDM5D PCBP1 UTY RPS4Y1 HLA-A CYBA HLA-DQA2 DDX3Y IFI44L RBM3 USP9Y
Column: pnas.2023216118.sd03.xlsx-Dataset_S3-Unnamed_553

Paper: PMC8379935 (part 3 of 3)
